Gene lists read by software from the paper's tables and supplementary files (Rummagene). Names were converted to human gene symbols, whatever the organism studied; row order is not kept.

Genes (26): ANKFY1, ATP5F1A, ATP5PD, CREBBP, DBI, FLNA, H2AZ1, H3C15, H4C1, IDH2, ITGB3, LDHB, LMNB2, MDH1, MECP2, MYH9, NNT, PCCB, PGK1, PPIA, PSMB3, SEPTIN7, SRP9, TALDO1, UGP2, XRCC5
Column: fimmu-12-643441.nxml--Gene_names
Caption: performed using TMT labeling and Kac affinity enrichment followed by high-resolution LC-MS/MS analysis. Altogether, **2**  The information of 32 downregulated K acetylated residues corresponding to 26 proteins in iTfh cells compared to the naive CD4+ T cells was listedATP5HPGK1ITGB3PCCBDBILDHBXRCC5FLNAATP5A1MYH9TALDO1MDH1IDH2SRP9PSMB3MECP2PPIALMNB2NNTSEPT7UGP2CREBBPANKFY1H2AFZHIST2H3AHIST1H4A

Paper: PMC8027069
